Paper: PMC10107856 (part 3 of 3)
Source: Rummagene, which extracts columns of genes from supplementary tables. Genes are given as human symbols even where the study used another organism, and not in the table's order.

Column: PATH-259-318-s001.xlsx-GO_0048514-Unnamed_2
Genes (231): EPAS1, GPX1, JUNB, PTGER4, PTK2B, POFUT1, EDN1, MMP2, HEY1, EIF2AK3, OVOL2, GPR4, HOXB3, HHEX, SEC24B, TNFAIP2, CDC42, MMP14, SGPL1, SETD2, CCBE1, SRPX2, CAV1, SHB, EPHA1, BCAS3, MAPK14, GBX2, ANG, APOLD1, PTK2, ITGAV, E2F8, CDH2, ITGB1, NOTCH1, GLMN, PLAU, ITGB3, THBS1, TGFBR1, PRKD1, ID1, FGF18, KLF5, PIK3CG, YAP1, FGFR1, EDNRA, MFGE8, MEIS1, TGFBI, PAXIP1, NF1, WT1, TNFSF12, ROBO1, PRCP, WASF2, LEF1, FGF2, TNFRSF12A, ADAM15, COL4A2, CIB1, NR2F2, FZD5, EYA1, ITGA5, JAM3, SEMA5A, MMRN2, LAMA5, NR4A1, TGFB2, STRA6, EGF, SERPINE1, HES1, BAK1, TSPAN12, HTATIP2, ENG, PTEN, CUL7, IL18, COL18A1, FGF1, WNT7A, WARS1, TIE1, ECM1, SRPK2, EGFL7, E2F7, ZFPM2, ADM, HS6ST1, WNT7B, RASA1, PNPLA6, HOXA3, AAMP, ADAM8, ANPEP, FOXC1, GJC1, ANGPTL6, RBM15, B4GALT1, HOXA7, UBP1, COL4A1, WARS2, NOTCH4, VAV2, RORA, GPLD1, PLCD1, SRF, SIX1, ROBO4, PKD2, PIK3CB, PDCD10, CHD7, ZC3H12A, HSPG2, PDCD6, HAS2, MYO1E, PRKCA, HMOX1, EPHB1, LRP1, NRP2, JUN, TBX2, ELK3, PRDM1, RAPGEF3, BAX, ITGB1BP1, FZD4, JAG1, RHOB, BMPER, NOX5, GJA1, SAT1, PKNOX1, QKI, FAP, SIRT1, LEPR, SOS1, PIK3CA, ANGPT1, PRKD2, AGGF1, C1GALT1, PDCL3, NUCLEOLIN, HOXA1, SLIT2, ANXA2, PLXND1, XBP1, FOXH1, VEGFB, MMP19, LRP5, ARHGAP24, EPHB2, ZFP36L1, VASH1, PGF, CCM2, KDR, PLCD3, TGFBR2, HIF1A, NRP1, PDGFA, VEZF1, SH2D2A, STK4, TIPARP, EPHB4, MYH9, NEDD4, FOXF1, HEG1, ETS1, SEMA3E, GNA13, CD34, PARVA, COL8A1, ESM1, DAB2IP, ACVRL1, SMAD7, ARHGAP22, FMNL3, FZD8, PTPRB, UNC5B, HPSE, SHC1, TBX20, CSPG4, CTNNB1, SOX4, ADIPOR2, FN1, SOX17, BMP4, EPHA2, VEGFC, LOXL2, ACVR1, EFNB2, ANGPTL4, PRKX, CLIC4, SLC12A6, MYLK, PDGFRB, KRIT1, GPI

Column: PATH-259-318-s001.xlsx-GO_0045601-GO_REGULATION_OF_ENDOTHELIAL_CELL_DIFFERENTIATION
Genes (22): PPP1R12A, ROCK2, TNF, XDH, ROCK1, CDH5, IKBKB, S1PR3, ALOX12, CTNNB1, ATOH8, NOTCH1, S1PR2, APOLD1, BTG1, BMP4, IL1B, TNFRSF1A, ID1, NOTCH4, ACVRL1, BMP6

Column: PATH-259-318-s001.xlsx-GO_0045601-Unnamed_2
Genes (20): IKBKB, ID1, TNF, TNFRSF1A, PPP1R12A, XDH, ATOH8, BTG1, ROCK1, NOTCH1, APOLD1, ALOX12, BMP6, ROCK2, CDH5, ACVRL1, IL1B, NOTCH4, BMP4, CTNNB1

Column: PATH-259-318-s001.xlsx-GO_0010595-GO_POSITIVE_REGULATION_OF_ENDOTHELIAL_CELL_MIGRATION
Genes (53): VEGFC, SCARB1, BCAS3, VEGFA, THBS1, FGFR1, MAPK14, AAMP, ANXA3, WNT5A, FGF2, AMOTL1, HDAC7, MET, STAT5A, EDN1, SASH1, ZC3H12A, PRKCA, ATOH8, AKT1, SPARC, RHOB, NRP2, ALOX12, FOXP1, KDR, WNT7A, PTK2B, HDAC9, PRKD2, NRP1, ANGPT1, HSPB1, GATA3, PDCD6, BMPR2, BCAR1, ETS1, PLCG1, SRPX2, PDGFB, FGF18, BMP4, CCBE1, GPLD1, ROCK2, SEMA5A, PRKD1, CIB1, ZNF580, ITGB3, ITGB1BP1

Column: PATH-259-318-s001.xlsx-GO_0010595-Unnamed_2
Genes (51): ZC3H12A, NRP2, AMOTL1, HDAC9, ANXA3, ETS1, WNT5A, EDN1, MAPK14, ANGPT1, SEMA5A, BMP4, HSPB1, PRKD1, KDR, ITGB3, RHOB, PDGFB, CIB1, FOXP1, GPLD1, STAT5A, BCAR1, THBS1, SASH1, GATA3, BMPR2, PLCG1, CCBE1, ALOX12, AAMP, AKT1, SPARC, ATOH8, NRP1, WNT7A, MET, FGFR1, PRKD2, ROCK2, ZNF580, PDCD6, FGF18, ITGB1BP1, SCARB1, PRKCA, BCAS3, PTK2B, FGF2, VEGFC, SRPX2

Column: PATH-259-318-s001.xlsx-GO_0001936-GO_REGULATION_OF_ENDOTHELIAL_CELL_PROLIFERATION
Genes (63): NR4A1, NRP1, FGF2, STAT1, ARNT, NF1, AGER, XDH, ACVRL1, TGFBR1, JUN, WNT5A, PDGFB, CAV1, THBS4, SYNJ2BP, VEGFA, HMGB2, KRIT1, STAT5A, BMPR2, GJA1, AKT1, THBS1, PDCD10, EGFL7, AIMP1, BMP4, NRP2, ATOH8, MTOR, SEMA5A, AGGF1, F3, ITGB3, BMP2, CYBA, SPARC, ANG, PTPRM, BMP6, PLXNB3, SIRT1, PDCL3, PRKD1, TNFSF12, ENG, VASH1, ZNF580, CAV2, RPTOR, ECM1, PDCD6, FGF18, ANGPT1, HIF1A, PRKD2, NR2F2, RICTOR, VEGFB, KDR, PGF, PRKCA

Column: PATH-259-318-s001.xlsx-GO_0001936-Unnamed_2
Genes (59): ENG, BMP4, KDR, BMPR2, GJA1, BMP2, THBS1, FGF2, SPARC, PRKD2, ATOH8, SIRT1, ACVRL1, WNT5A, CYBA, VEGFB, NRP1, SYNJ2BP, ANGPT1, STAT1, EGFL7, AGGF1, PLXNB3, FGF18, ECM1, PDGFB, PDCD6, F3, ANG, CAV2, PDCD10, BMP6, PDCL3, NR4A1, KRIT1, PGF, NRP2, HMGB2, ITGB3, RICTOR, PRKD1, NR2F2, CAV1, TGFBR1, TNFSF12, VASH1, ZNF580, AKT1, STAT5A, NF1, JUN, PTPRM, AGER, XDH, SEMA5A, THBS4, ARNT, HIF1A, PRKCA

Column: PATH-259-318-s001.xlsx-GO_0001938-GO_POSITIVE_REGULATION_OF_ENDOTHELIAL_CELL_PROLIFERATION
Genes (46): TGFBR1, STAT5A, CYBA, PDCD6, WNT5A, PLXNB3, EGFL7, PDGFB, BMP4, BMP6, AGGF1, F3, ACVRL1, PRKCA, RICTOR, VEGFB, ARNT, TNFSF12, BMPR2, NRP2, VEGFA, ECM1, CAV1, ITGB3, NF1, NR4A1, KDR, PRKD2, CAV2, SIRT1, ZNF580, THBS4, ANG, SEMA5A, PGF, NRP1, PDCL3, BMP2, HMGB2, AKT1, HIF1A, JUN, MTOR, PRKD1, RPTOR, FGF2

Column: PATH-259-318-s001.xlsx-GO_0001938-Unnamed_2
Genes (43): SIRT1, ZNF580, EGFL7, AKT1, NRP2, KDR, RICTOR, PRKD2, PDGFB, BMP6, BMPR2, PDCL3, NF1, PLXNB3, F3, THBS4, ECM1, STAT5A, ANG, CYBA, CAV2, AGGF1, VEGFB, HMGB2, TNFSF12, JUN, ARNT, HIF1A, SEMA5A, PGF, WNT5A, BMP2, TGFBR1, PRKCA, NR4A1, FGF2, BMP4, CAV1, NRP1, ACVRL1, ITGB3, PRKD1, PDCD6

Column: PATH-259-318-s001.xlsx-GO_0045446-GO_ENDOTHELIAL_CELL_DIFFERENTIATION
Genes (58): RAP2B, ACVR1, PTPRS, ICAM1, MET, ACVR2B, PDE2A, ARHGEF26, RAPGEF2, COL18A1, NOTCH4, CCM2, BMPER, MSN, NOTCH1, RBPJ, SMAD4, MYADM, ACVRL1, CTNNB1, PDE4D, F2RL1, RAPGEF6, HOXB5, TJP2, S1PR1, NRG1, ENG, WNT7B, CLIC4, STC1, NRP1, RAP1A, RAP2C, EZR, RAPGEF3, HEG1, RDX, SOX17, PTN, EDF1, TJP1, NR2F2, HEY1, RAB1B, RAB1A, PLOD3, RAPGEF1, GPX1, LAMA5, WNT7A, JAG1, BMPR2, KDM6B, VEZF1, ID1, F11R, RAP1B

Column: PATH-259-318-s001.xlsx-GO_0045446-Unnamed_2
Genes (53): NOTCH1, RAB1B, TJP1, WNT7B, LAMA5, RAPGEF2, NR2F2, RAP1A, PTPRS, MSN, NOTCH4, CTNNB1, NRG1, EDF1, BMPER, RAB1A, F2RL1, GPX1, HOXB5, WNT7A, RAP2C, VEZF1, ACVR1, TJP2, HEY1, ACVRL1, NRP1, STC1, SMAD4, CCM2, RDX, F11R, RAPGEF6, PDE2A, SOX17, BMPR2, RAP1B, PLOD3, RAP2B, RAPGEF3, JAG1, ACVR2B, ID1, COL18A1, ENG, PTN, MET, PDE4D, HEG1, RAPGEF1, ICAM1, MYADM, CLIC4

Column: PATH-259-318-s001.xlsx-GO_0003158-GO_ENDOTHELIUM_DEVELOPMENT
Genes (71): RHOA, EZR, ACVRL1, HEY1, PTN, RAP2B, STK4, PTPRS, RAPGEF3, TJP2, BMP4, CTNNB1, RBPJ, SMAD4, NOTCH1, RAPGEF6, ACVR1, MSN, GPX1, VEZF1, WNT7B, MET, SOX17, NOTCH4, BMPR2, ID1, NRG1, F11R, RAP1A, RAPGEF2, RAP1B, STK3, CSNK2B, PLOD3, ICAM1, STC1, PDE2A, MYADM, PECAM1, GJA1, KDM6B, CCM2, ACVR2B, STARD13, F2RL1, PRKD2, RAPGEF1, TJP1, OVOL2, EDF1, HEG1, BMPER, PDE4D, NR2F2, NRP1, KDR, RHOB, LAMA5, RAB1A, RAP2C, COL18A1, WNT7A, RDX, HOXB5, CD34, RAB1B, CLIC4, S1PR1, JAG1, ENG, ARHGEF26

Column: PATH-259-318-s001.xlsx-GO_0003158-Unnamed_2
Genes (66): STK4, NRG1, CTNNB1, HOXB5, RAPGEF2, ENG, F11R, HEG1, NR2F2, RAB1A, HEY1, BMP4, STARD13, NRP1, JAG1, RAP2B, WNT7A, PRKD2, VEZF1, PDE2A, MET, CCM2, MSN, ID1, PDE4D, CD34, CSNK2B, GPX1, RDX, TJP2, CLIC4, PTPRS, SOX17, COL18A1, NOTCH4, RAB1B, MYADM, RAP2C, ICAM1, ACVR2B, EDF1, RAPGEF1, PLOD3, SMAD4, PECAM1, LAMA5, WNT7B, TJP1, F2RL1, RHOA, BMPR2, STK3, PTN, RHOB, NOTCH1, RAPGEF6, STC1, RAPGEF3, RAP1B, GJA1, OVOL2, BMPER, ACVRL1, RAP1A, ACVR1, KDR

Column: PATH-259-318-s001.xlsx-GO_0060840-GO_ARTERY_DEVELOPMENT
Genes (54): JAG1, TGFBR1, TBX2, GLI3, LRP1, NDST1, SMAD7, HOXA1, NRP1, SMAD6, LOX, AP2B1, SOX4, NPRL3, PLXND1, LUZP1, ACVR2B, LOXL1, PKD2, PRICKLE1, PRDM1, NF1, EYA1, PTGER4, DCTN5, FOXH1, FOXF1, SRF, DNM2, ENG, TAB1, CHD7, ADAMTS6, ZMIZ1, MYLK, HEY1, RBPJ, SIX1, STRA6, BMPR2, SUFU, ACVRL1, SEC24B, BMP4, MYH10, NOTCH1, PDGFRB, VEGFA, NKX3-1, HES1, SNX17, FOXC1, LTBP1, RAPGEF3

Column: PATH-259-318-s001.xlsx-GO_0060840-Unnamed_2
Genes (49): HOXA1, SUFU, LUZP1, SRF, NKX3-1, PLXND1, DCTN5, PRDM1, SMAD6, SNX17, JAG1, GLI3, ADAMTS6, BMPR2, PKD2, SIX1, FOXC1, AP2B1, BMP4, FOXF1, TBX2, PTGER4, STRA6, ENG, LOXL1, MYH10, RAPGEF3, ACVR2B, CHD7, SEC24B, ACVRL1, HEY1, EYA1, LOX, NF1, TGFBR1, MYLK, DNM2, SOX4, NDST1, FOXH1, PDGFRB, NOTCH1, HES1, SMAD7, LRP1, LTBP1, NRP1, PRICKLE1

Column: PATH-259-318-s001.xlsx-GO_0048844-GO_ARTERY_MORPHOGENESIS
Genes (32): SIX1, BMP4, JAG1, TBX2, NOTCH1, SMAD7, STRA6, ENG, NF1, CHD7, HES1, PRDM1, SEC24B, NPRL3, SRF, RBPJ, PTGER4, FOXC1, LRP1, HEY1, TGFBR1, PDGFRB, MYLK, EYA1, HOXA1, FOXH1, PKD2, ZMIZ1, VEGFA, FOXF1, SOX4, NRP1

Column: PATH-259-318-s001.xlsx-GO_0048844-Unnamed_2
Genes (28): NF1, SMAD7, FOXF1, SRF, FOXH1, FOXC1, PKD2, STRA6, HEY1, CHD7, HOXA1, MYLK, EYA1, PDGFRB, PRDM1, SEC24B, SOX4, ENG, BMP4, JAG1, NRP1, TBX2, PTGER4, LRP1, NOTCH1, HES1, TGFBR1, SIX1
